Paper: PMC11646420
Source: Rummagene, which extracts columns of genes from supplementary tables. Genes are given as human symbols even where the study used another organism, and not in the table's order.

Column: peerj-12-18538-s010.xlsx-Sheet1-gene
Genes (68): ADA2, ARHGAP15, ARHGAP30, ARHGDIB, CCL5, CCR7, CD3D, CD3E, CD3G, CD48, CD53, CD8A, CD96, CELF2, CLEC2D, CORO1A, CX3CR1, DOCK8, EMP3, EVI2B, FCN1, FYB1, FYN, GBP5, GIMAP4, GIMAP7, GPR171, GPR174, GPR65, GZMA, GZMB, GZMH, GZMK, HLA-DMB, IDO1, IKZF1, IKZF3, IL23A, IL24, IL2RB, IL2RG, IL7R, ITGB2, ITK, ITM2A, JCHAIN, KCNA3, KLRB1, KLRK1, LAPTM4B, LCP1, LCP2, MS4A1, NKG7, PCOLCE2, PLEK, PRKCB, PRKCH, PTPN22, PTPRC, RAC2, SCIMP, SKAP1, SLAMF7, TAGAP, TRAF3IP3, TRAT1, TRD
